Paper: PMC12130187
Gene lists read by software from the paper's tables and supplementary files (Rummagene). Names were converted to human gene symbols, whatever the organism studied; row order is not kept.

Column: 41433_2025_3723_MOESM1_ESM.docx-0-Locus_name
Genes (9): ABCA1, APOE, ARMS2, C3, C9, CETP, CFH, CFI, LIPC
